Paper: PMC9512055
Gene lists read by software from the paper's tables and supplementary files (Rummagene). Names were converted to human gene symbols, whatever the organism studied; row order is not kept.

Column: DataSheet1.xlsx-Supplementary_Table_S4-Unnamed_2; DataSheet1.xlsx-Supplementary_Table_S6-Supplementary_Table_S6_Overlapping_genes_of_CSP_and_NAFLD
Caption: Click here for additional data file
Genes (235): CCL2, PRKCB, BAX, CA9, ELK1, CD40LG, INSR, PDE3A, CDK1, F10, PIK3CG, PTGS2, MGAM, NKX3-1, CHUK, ACACA, THBD, CA5B, FOS, TOP2A, DPP4, GSK3B, SERPINE1, ADIPOQ, TIMP1, MAOB, SULT1E1, EPHB2, NCF1, IGF2, PTPN1, PRSS1, SCN5A, TDP1, CYP1A2, PCOLCE, NFE2L2, MMP3, MBNL1, UGT1A1, PLB1, BIRC5, SELE, PRKCA, CCND1, CAT, HERC5, SLPI, KCNH2, PTGS1, KDR, NCOA1, PLAU, APOB, CHEK2, PLAT, VEGFA, E2F2, BCL2L1, NOS3, ALOX5, NFKBIA, ABAT, CXCL2, VCAM1, RELA, MBNL2, CA1, DCAF5, AKT1, PLA2G4A, F7, OLR1, CA14, DYRK1A, ADRA2A, GSTM2, BCL2, IL10, IGFBP3, SOAT2, MAPK3, LDLR, HAS2, CYP3A4, CHRM5, GOT1, RUNX2, CASP3, CXCL11, NOX4, CASP8, EIF6, HMOX1, MAPK8, NR1I3, TOP1, EGFR, CRP, SLC6A2, HIF1A, SCAF11, MMP9, SPP1, PPARD, F2, ERBB3, DIO1, RASSF1, IL1B, PPP3CA, HSF1, CA5A, CES1, AKR1B15, PTGER3, HK2, ADORA1, IKBKB, MMP1, ESR1, HMGCR, COL19A1, HSP90AB1, TNF, STAT1, CHRM4, MYC, LACTBL1, MMP2, GSR, ADRA2C, CREB1, SLC6A4, CHRM1, MTTP, CHRM3, CDKN1A, RUNX1T1, IRF1, PPARA, AKR1A1, ACHE, ODC1, ICAM1, ADRB2, MAPK1, TP53, CXCL8, CHEK1, CTSD, ADRA1A, CCNA2, AKR1B1, ERBB2, SOAT1, AR, COL3A1, CYP19A1, GJA1, PSMD3, GRIA2, SLC2A4, RB1, GSTM1, AHSA1, CA2, DUOX2, GABRA2, EGF, AHR, IL2, XDH, RAF1, ADRA1B, SOD1, PPARG, CA3, KCNMA1, F3, SLC6A3, CAMKK2, ADRA1D, RPS6KA3, CA7, ADRA2B, AKR1E2, IL1A, CYP1A1, AKR1C3, GSTP1, MPO, GABRA1, AKR1B10, JUN, ACP3, PGR, CA13, ESR2, CCNB1, MAPK14, OPRD1, CLDN4, PYGM, E2F1, SREBF1, OPRM1, NPEPPS, MBNL3, HSPA5, FASN, RASA1, CDKN2A, ABCC1, MAPK10, AKR1C1, CASP9, CHRM2, CXCL10, PON1, IL6, PTEN, IFNG, CA12, RXRA, POR, HSPB1, CD163, CYP1B1, NCOA2, CAV1, NR1I2, PIM1, PRKACA, NOS2

Column: DataSheet1.xlsx-Supplementary_Table_S5-Supplementary_Table_S5_Therapeutic_targets_for_NAFLD
Caption: Click here for additional data file
Genes (1291): PRMT3, OR10J5, PUF60, ADIPOR2, PRKACG, TP53, GCKR, CKAP4, YWHAZ, DYSF, CRELD2, MTTP, ABCC2, IL21, COL13A1, CCK, DDIT3, IL10, CLRN1, IGFBP3, RPS3A, ENPP2, SERPINA6, HSD17B13, APLNR, TRPC4AP, PGAM5, MARS1, CEP192, ITLN1, ACTA2, WWTR1, FLNA, VTN, EIF3B, NOS2, MYO1C, RPS9, CXCL9, SLC25A12, RPL30, MACROH2A2, SPDL1, MAPK8, SLC18A1, LOX, REPIN1, TNFAIP3, FAP, H4C14, YARS1, IL6R, RUNX1, CCL19, GPI, APOA2, CRTC1, ADH1A, POSTN, RPS11, APOE, PLPPR4, MYO6, RPL13, EDA, HFE, ST8SIA1, LRRFIP2, SRSF7, ERN1, CYGB, CDK4, TRIM21, MYO18A, CYP2J2, UCP1, GCG, RUNX3, MMP2, CASP7, RWDD3, LGALS3, DDX17, NFE2L1, H4C15, KAT5, RPL7, GLO1, SLC27A5, RPL9, LGALS3BP, ALOX12, FTL, ELOVL6, IL13, SORCS3, PRDX5, MICA, DNMT3A, TMPRSS6, LEPROT, PSME2, IARS1, S100A11, SREBF2, TAGLN, MDH2, HSPH1, H4C3, RPS2, TET1, PLTP, LIPC, STAR, AHSA1, SH3BP5, CXCR5, SLC25A10, VCAM1, NUCB2, OPRD1, GPNMB, EPHX1, CTNNB1, GCLC, TNFRSF11B, HLA-DRB1, E2F2, SCAP, MBOAT7, IMMT, SERPINB3, ADH5, DNAJC11, HSD17B1, VARS1, GRK2, LPA, GARS1, AP2B1, SYVN1, GSTM1, HIF1A, GPC6, ITGB3BP, NPC1L1, CYBA, IL1A, HJV, CCT8, POLR2D, SHH, CPOX, SLC6A3, SLC6A9, THBS2, IL25, CMKLR1, CISD2, HSPD1, UBE2D3, VEGFA, DRD1, ADIPOR1, APOB, IRF3, GSR, CAT, COL21A1, HERC4, DGAT2, FGF21, KLF6, TYSND1, ACTR2, NMT2, CRYAA, UFM1, C1QTNF9, H2BC11, NFIC, PEPD, LITAF, RSPO3, PACSIN2, PABIR1, ADRB1, PCSK9, SIRT5, STX17, AREG, ACOX1, EDC4, RPL12, PRKCA, H2BC18, TLL1, GLUD1, EIF3F, TERT, ESRRG, NAA15, FGB, RPS15A, NDUFA13, TXNRD1, JAG1, OSM, CCRL2, STING1, NAT2, DICER1, STEAP4, IGF2BP2, GSDMD, TP53BP1, PEG10, IL1RAPL2, CYP4F3, TNFRSF4, VIL1, SLC40A1, BGLAP, EHBP1L1, PKM, RPS27A, PIP5K1B, ITSN1, TRAF1, FAF2, VCP, CCN4, RGS4, OTC, FGL1, DUSP26, FABP4, TLR4, CD163, NEU1, NUDT4, DHX15, PRKAB1, EIF4G1, SLC2A8, HBB, PRKAG1, BSCL2, BCL2, DRD3, TGFBR2, CSF1, SLC27A4, HNRNPUL1, TMC4, SRRM2, ERCC2, APPL1, AXL, PNPLA2, H4C9, TUBA8, ACTR3, GH1, EP300, ANGPTL2, KRT18, ARHGAP8, ICAM1, TATDN1, ALPP, NNMT, SELENOP, IL1R1, FFAR4, MMP11, PRL, CTSD, RELA, IFNL3, RPL8, EEA1, CES1, GSTP1, PNLIPRP2, PRKAA1, JAZF1, UBQLN4, SIRT4, RUBCNL, GC, RHBDF2, FABP12, TNFSF13B, PIN1, SAT1, CRP, ADIPOQ, MAOA, TM4SF5, FBXO30, FOXP3, TCP1, SI, GSS, UGT1A9, TTR, YBX1, ZNF365, SLC17A9, ITPR2, CTRC, CFTR, VSIG4, SNRPD2, PLIN1, H4C11, GNMT, EFTUD2, SMAD4, TGFBR1, HNRNPF, KRT19, LCN2, IL18BP, C1QTNF1, DDX46, CYP17A1, DHCR24, SELP, RANGAP1, SNRNP40, ZNF638, PLAU, FABP1, DARS1, RRBP1, TEX36, CXCR4, CFL1, LOC102724197, DDX50, DCLK1, TBP, LCAT, SCARB1, HLA-DQB1, PWWP3A, IGFBP1, PABPC1, MAPK9, RPL17-C18orf32, NUCLEOLIN, TRIM47, TSHB, SHBG, ATM, MYD88, PDXK, MERTK, KHK, MAPK12, FARP1, HAMP, ENO1, SLC30A9, BTNL2, SIK1, RTN4, FAM174A, PTEN, PDGFA, MAPK14, NLRP3, HNMT, IFNG, PFKFB3, NOD2, RREB1, CFLAR, HDAC1, RND3, EIF3L, CYP7A1, NR1H3, AKR1D1, ALAD, PRKDC, H4C4, VWF, G6PC1, PKLR, RBM14, EPRS1, STAT1, CD5L, H4C12, ADAMTS9, ACE2, SPATA31H1, SERPINH1, COL1A1, RTCB, MAU2, VPS37D, HSP90B1, TP53BP2, FAM3A, OLR1, DPM1, EZH2, P2RX7, SOCS7, DKK1, CCNC, ZPR1, ENHO, NOS1, IL18, TRAPPC9, IGF1, HMCES, HADHA, ATF4, AKR1A1, YIPF6, FAM107B, RIPK3, ATF6, UGT1A7, LYPLAL1, NGF, ALDH9A1, IFNAR1, IL27, PZP, RTRAF, SLC25A1, CPT1A, ATP5F1B, SUGP1, GSTK1, AP2A2, CCT2, SQSTM1, BID, CDH26, SERPINF1, CASR, SERPINA3, MYL2, PTGS2, SERPINA1, GGT5, HPS1, GFPT1, CCT3, RPS4Y2, XDH, LMNA, CXCL16, AATF, CIDEA, SFRP4, TLR1, NCOA3, ABCB4, CXCR3, RPL24, GSTT1, CASP3, CYP2E1, HNRNPH1, PHGDH, SMAD7, TFAP2B, SERPINF2, SPARC, HSPA5, RPS6KB1, USP4, AMPH, ESM1, TNC, PTPRU, GATAD2A, MST1, HNRNPL, HNRNPC, RUVBL2, GLS, NOTCH1, FLT1, SH2B1, IL17A, AGTR1, TPM1, PTPRD, DDX60L, COP1, TARBP1, MYF5, TNFRSF12A, FGF19, ASS1, CFD, ALMS1, DGAT1, ACSL3, UBD, HTR1B, PPARG, EIF4A1, TARDBP, UGT1A4, SUFU, ELANE, GRHL2, ADH1B, RPLP2, VDR, INSR, TPT1, TRAP1, RARRES2, CTBP2, BLVRA, TGM2, RGS5, CLTC, CYLD, NR0B2, IRF2BP2, PNPLA3, FBN1, SLC39A14, CPB2, FASLG, PKD2, SLC25A47, MSH6, HSPA8, FDFT1, TIMP1, NLRC3, TPM3, ACACA, FTO, CDKN3, NLRC4, NUDT21, RPS4X, SMARCA4, LDLR, KLB, THBD, MAS1, SVIL, SF3B3, LPCAT3, CDKN2A, TNFRSF1A, MUTYH, CEL, IL16, STK24, GPT, ZNF300, SP1, CYP1B1, NR1H4, BIRC5, RPTOR, SOST, PNPLA7, CD68, DNAJC10, HSP90AA1, APPL2, UBE2D2, RAMP3, SNRNP200, CCAR2, E2F1, ILF3, ZP4, CHI3L1, TPM2, RPL27, LMBRD1, HNF4A, TXNL1, ERLIN1, IL1RN, CEBPB, NPPB, UCP3, MAP3K5, DNAJC15, HUWE1, PPIB, TSLP, GHRL, GABRG2, MDM2, DDX5, MYC, GSK3B, TSPO, SLC17A5, GOLM1, CD44, ATP1A1, DDX1, LECT2, COPA, LOXL2, NRG1, PRSS2, LATS2, MAP3K8, HDAC8, SMAD3, FASN, YWHAE, CCR1, PPP2CA, G0S2, ALPL, CTSS, YAP1, PRSS1, RDH5, TNF, ADH1C, MIF, TMEM120A, CAND1, MMP1, DEFA1, DGCR8, ALB, EPAS1, FABP2, CASP2, APP, CNTNAP2, IL1B, EIF2AK3, PRDX1, PSG1, CYP4F2, PARVB, ANGPTL3, MT-CYB, GPN1, CDH5, SERPINA7, WDR1, CXCL11, SOCS2, ARPC2, HSPA6, SLC13A5, AGER, CHRM3, PPDPF, SLC39A8, APOA5, RPL23A, KEAP1, PRMT7, MCM7, AGPAT2, ELK1, TRIB1, ALPI, CCDC63, HYOU1, SLC23A2, IL6, INS, ABCF1, CCND1, PRKAB2, SLC30A10, SLC6A4, GRN, CRAT, ATXN2L, SOD3, CEBPA, F2, TNIP3, ARNT, CD55, ZNF101, IGFBP2, CASP9, SRRM1, HSP90AB1, FETUB, IGFBP7, LAMP3, F3, FOS, IGF2BP1, CXCR6, UGT1A3, BBC3, POR, OGG1, YY1, COLGALT1, AHSG, ABCA1, SDCCAG8, HNRNPA1, SAMM50, HMOX1, TNFSF10, LRPPRC, ERLIN2, H4C6, UGT1A8, APOA1, IDH1, EIF6, AEBP1, EGF, NMBR, EIF4A3, TMOD3, ACTB, LIPA, TLR6, SERPINC1, PPARD, INSIG1, WNT3A, CIDEB, CLCN2, GSK3A, CR1L, SLC38A8, FTH1, NFE2, KL, BNIP3, ELAVL1, ENPP1, MT-ND6, FGL2, SLC25A3, BMP6, TXNDC5, HNRNPK, SERPINA4, RPL4, EIF3E, EGFR, XPO4, HMGB1, C16orf95, FARSA, IL34, PDGFC, COX6B1, C3, IFNL4, ZHX2, PIK3R3, ACLY, OSMR, DNAJB11, CDK8, PCSK7, HP, ADRB3, KHDRBS3, INSIG2, TM6SF1, RNF114, PHB1, RLN2, RB1CC1, LUM, P4HB, AKR1B10, SRSF1, ABCG1, ADRB2, MOGAT2, CES2, VIM, ATP5F1E, GDF11, CYP1A1, HSPB1, HIGD1A, PRKCE, CXCL10, WNT5A, SF3B1, SOAT2, LTBP3, FBXW7, UGDH, LOXL1, PLA2G4A, NRG3, CACNA2D1, BIRC2, FADS2, SUB1, C11orf65, AZGP1, FUNDC2, YWHAG, CREB1, LCN1, SLC2A1, NRG4, CYP2A6, HSD17B11, TFR2, CD82, XK, HDAC9, MCM3, CAMKK2, SERPINA12, PON1, ANKK1, DDX60, RPL7A, AHR, CCL11, NUPR1, APLN, TGFB1, AQP3, SPTAN1, ZC3H12A, POMP, BAX, GCN1, AOC3, SIRT3, UCP2, TF, RPL5, CYBB, SELE, PABPC4, NAT1, TKT, CTSB, AGR3, CHUK, JUN, COMMD1, HNRNPU, OPRM1, PKNOX1, PDIA2, CASP8, SEC16B, USP7, UBR2, IRS2, FN1, IL23A, MTHFR, CAD, CASP6, HTR2A, KRTAP5-5, SLC23A1, ZFP36, COL3A1, IGF1R, SREBF1, PCBP1, ROCK1, FGA, PALLD, PHLPP2, RETN, RORA, MTOR, FAS, MMP9, JCAD, HBA1, C1QTNF3, TMBIM6, PRPF8, CCT5, LCP1, EEF1A1, SUCNR1, HIF3A, DNMT1, CHIT1, ANXA9, ACE, AHNAK, RBFOX1, IBTK, NLRP2, THBS1, MACROD2, AP2A1, CIMIP2B, UGT1A10, HSD11B1, ZNF267, NDRG2, GREM1, CBLB, CNR2, FGFR4, PTPN1, MMP13, SIRT6, TPM4, TLR3, CTDNEP1, ABCC3, SLC44A1, EBNA1BP2, GLT8D2, IL6ST, RPL10, RPL3, CCL5, SMIM20, ONECUT2, TTF2, TUBA1C, GAL, IL11, TNFRSF1B, LPL, PPARA, SLC25A22, MMP7, CTPS1, XRCC6, RPS6KA3, FGF23, PDK4, TLCD4, PPP3CA, GLP1R, NR1H2, RNF6, CYP3A4, CCL4, CCR2, CLDN2, SLC1A3, CP, ITGA8, TM6SF2, PYCARD, GPR55, SLC25A13, GANAB, AIFM1, PSMD2, ATP5F1A, NOX4, GPLD1, IRF1, H4C5, SENP3, CA2, TIMP2, PPARGC1A, IFNA2, ADA2, STK3, AGT, NAMPT, ECH1, AGTRAP, RPL6, TXN, ILF2, HNRNPA3, YIPF1, KRT8, MT-ND3, CYP8B1, TSKU, QARS1, TMPO, IFNA1, ANGPTL8, NFE2L2, EPHX2, DHX9, REG1A, YTHDC2, PCBP2, AQP9, SMURF1, CLGN, EIF2AK2, PPP1CA, FAIM, EIF2AK4, SAP18, SLC34A2, SLC39A4, PLAUR, STAT3, SLC26A6, MYH10, CNR1, PTBP1, IL33, PTPN11, CRACR2A, CANX, ESR1, SIRT1, CENPM, RAB24, HKDC1, SPP1, KDM4B, HCFC1, CCL3, TRPV6, TCF7L2, GPBAR1, CXCL8, MTARC1, CYP1A2, LRRK2, CUL3, UGT1A1, ATP7B, CD14, CILP2, MAP3K7, MYL6B, H4C2, AUP1, NQO1, RPS17, DDX3X, MAPK13, LIPE, SEC16A, XRCC5, GPAM, CRH, SRSF6, APOF, MAP3K11, POMC, ACACB, GOT1, MYBBP1A, HNRNPM, RPL10A, POLR3H, IL36B, TCF4, ARPC1B, PLIN2, BDNF, MFN2, ABHD5, NTS, STAT5A, GABRA2, PLCB1, LRP6, DUSP14, MCM5, YWHAB, ARRB1, GGT1, FAM3B, TRIB3, EGR1, KRT7, HRAS, SLC27A2, HCAR2, TWIST2, DNAJA1, RAB32, MYH14, ATF3, GPX1, PHF2, SLC9A9, NDUFS1, UGT1A6, H4C1, CALD1, CYP4A11, PARP1, PC, RARS1, CAV1, SDF2L1, SOD1, TRAF3, CLU, SMOC2, ORM1, IRS1, PER2, LPIN1, HLX, ABCB11, GOT2, HSPA1A, MPO, RACK1, TFEB, TMSB4X, CYP2B6, PLIN5, BMPR1A, SERPINB4, FNDC5, SLC27A1, MGAM, SPINK1, AQP7, MRTFA, SLC25A11, CETP, TREM2, SEMA5A, RPS23, ATP2A2, USP10, NR1I2, TET2, CPS1, CFH, BIRC3, USF1, GDF15, STUB1, IL36A, IGFBP5, YWHAQ, RBP4, MYH2, CD36, ZNF512, TNFSF11, NR1I3, SLC46A3, PEMT, CYP46A1, PSMC2, TRIM33, H1-4, PTPRG, NPY, CD59, FAM171A1, DNASE1, DBH, GFER, APEX1, TXNRD2, S100A9, ANXA2, HMGCR, SNAI2, CDKN1A, ARPC4, SERPINE1, MYO1B, MATR3, CARD6, CWF19L1, SDC4, ALDH2, SLC10A1, CD4, TRIM8, IL17RA, BMP8B, ABCB7, OGT, FOXA1, ATAD3A, CCN1, CDH4, HS3ST1, A2M, ZBTB7A, PCSK5, PTX3, GPC4, SHC1, MLXIPL, AKT1, MYH9, INHBA, CPT2, DROSHA, FST, H4C13, PDGFRB, FNDC3B, CCL2, IAH1, DRD4, SRSF4, CTLA4, TMEM97, SLC2A4, APOC3, LBP, IRGM, ARRDC3, SNTA1, CCN2, PRKCQ, PRR5-ARHGAP8, SMPD1, H4C8, GHR, TLR5, FCRL3, PPIG, TMBIM1, UGT1A5, EIF4A2, WBP2, DMGDH, SIRT7, SOD2, PPM1K, RPS18, IFIH1, SULT2A1, CCL20, SFRP5, MSR1, BRCA2, SEL1L3, TLR2, TLCD4-RWDD3, NR5A2, SCD, DRD2, LEPR, RPS8, DSP, SLC3A2, CAPSL, RUVBL1, SGIP1, TLR9, FOXO1, HGF, FAT1, GPT2, NCAN, RXRA, CELSR2, UBXN1, BCAT1, FABP3, RPS15, GCK, XBP1, AFP, CIDEC, YBX3, CHST2, DPP4, LEP, MYO1D, CCT4, RPN1

Column: DataSheet1.xlsx-Supplementary_Table_S5-Unnamed_2
Caption: Click here for additional data file
Genes (373): FADS3, ADH1C, LMNA, EIF4G1, EGR2, HTT, MORC2, FOXC2, FFAR4, INF2, APP, SAR1B, FABP7, HNRNPA1, SYNJ1, SH3TC2, XK, FAT3, AGL, TNFRSF11B, CPT1A, ATG16L1, COL4A2, EDN3, LAMP2, ELOVL4, TRMU, COL9A3, PLA2G6, FA2H, ITGA3, LEAP2, FIG4, FAAH2, TLR5, G6PC1, NAGLU, UCHL1, PON1, FAR1, USP9Y, OCRL, SMAD6, PLEKHG5, NCF2, DHTKD1, SAG, PTRH2, LPA, MTHFR, ITCH, RNASE2, PYGM, VPS35, LRSAM1, LARS1, DYNC1H1, CALHM1, FBLN5, FMO1, FASN, LCAT, HLA-DQA1, FABP5, COL4A1, FITM2, VPS13C, AARS1, SFRP4, NDP, FABP6, RNF220, IL6, ABCA1, ZAP70, RET, FABP3, GATA4, FARSA, PKDREJ, HNRNPA2B1, HGF, PKD1, CYBA, TG, ATP2A2, GLE1, PNKP, APOL1, GBE1, FFAR1, PRKCSH, L1CAM, SEC63, DBT, MPZ, PKHD1, ZNF687, SBF1, ARV1, HARS1, POGLUT1, SP110, CTLA4, TBP, MME, CILP, NSMCE3, STXBP2, RNF213, ATP7B, FAAH, CCL5, FBXO7, SLC27A6, FADS1, DZIP1L, USP9X, NEFH, GANAB, HBA1, PFKL, GYS2, ELOVL1, ABCA4, HBA2, STX3, SLC27A5, PGAM2, SLC27A3, PSENEN, CCL2, ABCB4, GRK1, PHKG2, HSPB1, NOTCH1, GDAP1, MUC1, FAR2, COL1A1, IRGM, BCKDHB, ELOVL5, PKLR, KALRN, CX3CR1, MPV17, PHKA2, GYG1, NOTCH2NLC, NCF1, SQSTM1, PRKAR1A, AGXT, NBAS, HOXD10, TNFRSF11A, ELOVL7, SFTPA1, SLC17A5, PHKB, AQP9, NPC1, ZFAT, FARSB, ATP7A, FHL5, NDRG1, EIF2AK4, PKD2, LDHA, ELOVL6, CHN1, MTMR2, IGHMBP2, HSD17B10, FABP4, VWF, PROM1, SIAE, HLA-B, PSEN1, ASPA, CARD8, PHYH, GLA, PDE8B, SURF1, INAVA, ARCN1, PLAU, GCGR, RHCE, COX7A2, GFAP, PARK7, DNAJC13, PRPS1, CYBB, ADAM10, RINT1, UMOD, ABCB1, GYS1, FFAR2, PMP22, MPO, FAT1, PMP2, STAT3, TNNI3K, ACTA2, FADS2, APOB, APC, SEC61A1, PPM1K, MFN2, GDNF, ATP1A1, CAV3, CACNA1F, SLC27A4, GLS2, YARS1, ABCG8, FOXD3, ALDOA, HTRA2, GBF1, MMP3, FAT4, ELOVL3, ECM1, PSEN2, DYM, SMAD1, ALDH3A2, NPC2, JPH3, PHOX2B, HMOX1, NEFL, MFGE8, IL10, CADM3, ALPL, ADAM17, REN, HADHA, SLC52A3, GBA1, FFAR3, SFTPA2, FAT2, HFE, JAG1, MEF2A, PRX, ABCA7, HEXB, GARS1, COPA, ALG8, DNAJB11, LIPA, CYBC1, PDCD1, SLURP1, FABP12, NOD2, CHCHD2, SLC25A16, PRKACA, ELOVL2, PDE11A, IL10RB, MARS1, ECE1, SLC25A6, COX6A1, TRIM2, SBF2, LRP5, MYO9B, PFKM, EGFR, PRNP, SPG11, GLUD2, ATXN3, HLA-DQB1, SERPINA3, GALC, SMPD1, FITM1, IL23R, LRP6, KIF1B, PRKAG2, DHX16, FMO4, DNAJC6, LRRK2, CDH17, HEXA, IRS1, FGD4, RYR1, BCKDHA, HLA-DPB1, LITAF, NAGA, MAPT, ATXN2, APOE, JPH1, RHAG, FABP1, NOS3, PNPLA2, PLP1, KRT5, COL2A1, NLRP1, IL10RA, POFUT1, BMPR2, PSAP, GIGYF2, ARG1, SNCA, CDH16, EDNRB, NCF4, ENO3, ATP2C1, POLR3B, PINK1, IRF5, CRB2, TGFB1, RAB7A, NEK9, GNB4, CD36, PDK3, ARPC1B, PON2, GAA, FABP2, SLC27A2, JUP, HSPB8, SLC37A4, GDA, ENPP1, IL37, DNM2, PYGL, CLCN5, PDZD7, COLGALT1, KARS1, PRKN, ROBO4, TWNK, CHN2, RHD, GP1BA, VCP, SOST

Column: DataSheet1.xlsx-Supplementary_Table_S5-Unnamed_4
Caption: Click here for additional data file
Genes (6): PPARA, ANGPTL3, PPARG, PPARD, FASN, RIPK1

Column: DataSheet1.xlsx-Supplementary_Table_S6-Unnamed_1
Caption: Click here for additional data file
Genes (1573): YWHAG, PDK3, DUSP26, ELOVL4, IAH1, FFAR1, RPS27A, CCAR2, DDX46, BCAT1, MAP3K11, SDCCAG8, RARRES2, DHCR24, SNCA, SH3BP5, CCR2, PKM, CLCN2, GLS2, SHBG, ALDH9A1, HSD17B1, CAPSL, MGAM, GH1, PRKDC, KARS1, AGER, LIPA, NFE2L2, PSEN2, IL23R, PDXK, F2, CD36, FITM2, IRF1, DYSF, SPG11, GBF1, TNFSF13B, CXCL11, NEFH, HLA-DRB1, TMEM97, RHAG, GRK2, SP110, HFE, UGT1A1, E2F2, CYLD, CTSD, RTCB, ADH1A, ABCA1, DRD3, ELOVL3, EPRS1, RHBDF2, GCN1, CLRN1, OPRM1, APOE, TPM4, PPM1K, AQP9, SLC27A6, CYBB, CIDEB, PEPD, ANGPTL8, INSR, FAAH, FABP6, TNFRSF1A, CHI3L1, NLRP3, TIMP2, CEBPA, FOXP3, ZNF687, KL, NOD2, UGT1A10, TNNI3K, GGT1, RPS3A, YIPF1, SENP3, TLCD4, NGF, TLL1, NUCLEOLIN, CBLB, CYBA, ANXA2, SLC25A16, MAS1, COPA, NOS1, MYH2, GSR, DYM, NLRC4, ASPA, STX3, LEP, BMP6, ADIPOR1, HSD17B11, ECE1, PEG10, FABP5, LRP6, PTBP1, TMSB4X, AP2A2, RAB24, CD5L, LEAP2, CIDEC, SMAD3, KEAP1, EIF2AK2, PCBP1, FADS2, LBP, SEMA5A, HSP90B1, CYP8B1, SNRNP200, CCL20, SF3B1, PRPF8, COL3A1, COLGALT1, SMURF1, H4C1, TXNRD2, LOXL1, ARPC4, FARSB, SLC27A4, SF3B3, ZNF101, SLC6A3, HERC4, CYP46A1, ELK1, CYP2E1, POGLUT1, FADS1, RNASE2, ABCB1, WNT5A, BID, F3, SIK1, SAMM50, DYNC1H1, NRG1, LPCAT3, HKDC1, LOXL2, FAT4, PHB1, PHLPP2, G0S2, RPL3, C3, SMOC2, HIGD1A, CNR1, VPS37D, FBXO30, PINK1, HBA2, IL1R1, ITGA3, PABPC4, MAPK8, PDGFA, POSTN, SOCS7, CX3CR1, PRSS2, SLC39A14, SNRNP40, SH3TC2, GPLD1, IL33, MFN2, SELP, CDH17, CTRC, CYP4F2, ADH1C, AQP3, PNPLA2, GOT2, MMP11, ATXN2, CD4, OCRL, COL21A1, INHBA, APPL1, CDK8, GSK3A, PSENEN, ZC3H12A, HIF3A, EHBP1L1, CD44, YTHDC2, UGT1A8, EFTUD2, TNFRSF1B, LDLR, APPL2, IL1B, VEGFA, EIF3L, SEC61A1, H4C2, SORCS3, UBR2, DICER1, H4C5, NSMCE3, CEP192, ADH5, VWF, FASN, ENHO, VPS35, HCFC1, ZNF365, DARS1, HTT, TUBA1C, SIRT1, PSME2, CHCHD2, MTARC1, SLC25A11, ACTA2, HSP90AB1, CCRL2, SAR1B, EPAS1, SLC25A1, SNAI2, ILF3, PLCB1, CXCR4, NEU1, EZH2, FGF21, TBP, ERCC2, AUP1, CKAP4, MAP3K7, ELAVL1, SEC63, PRKCQ, ACACB, FOXO1, CARD6, NR5A2, PPP1CA, OGT, CCL4, DCLK1, KAT5, ITGA8, RUBCNL, CES2, TLR4, BGLAP, GDF11, SERPINA1, SP1, USP10, PWWP3A, SURF1, FTH1, XDH, CD59, TPM2, SLC17A5, HTR1B, TLR1, GLP1R, SLC2A1, UGT1A4, NR1H4, GCGR, ABCB7, RARS1, CASP3, PNLIPRP2, MYH9, MT-ND3, SLC2A8, CETP, TTR, LEPR, MAPT, PSEN1, ALDOA, NR1H2, SFTPA1, CHN2, APOB, LYPLAL1, SLC2A4, SFRP4, RBFOX1, GLA, SVIL, MYO18A, PLIN2, STEAP4, ITSN1, HSPH1, S100A11, RPL10, GFER, MAOA, FASLG, FGL1, UGT1A7, SEL1L3, PARK7, PRR5-ARHGAP8, HNRNPM, DDX60, ERLIN1, STAT3, CLU, DNAJC6, GNB4, YAP1, FBLN5, COP1, CYBC1, MYH14, AGTR1, PUF60, AKR1A1, ABCF1, ABHD5, TET2, HSPA1A, SDC4, GATA4, RET, HP, EEF1A1, HNRNPA2B1, STX17, ADAMTS9, SERPINH1, H4C8, A2M, TMEM120A, H4C15, NAA15, PDZD7, CILP2, RPN1, TGFBR1, BCKDHA, CHST2, GPNMB, PKD2, CLDN2, ABCC3, RUVBL2, MAPK13, SRSF1, RUNX3, DDIT3, CLCN5, YWHAB, PSAP, TRIM21, CDH5, IL25, TERT, CPS1, DGAT2, MYO1D, ANKK1, PDGFC, TFEB, SUCNR1, IRS1, CTLA4, CIMIP2B, FFAR2, JPH3, MORC2, SCAP, PROM1, FMO4, MOGAT2, IARS1, BSCL2, GGT5, CCND1, NPC1, P4HB, DMGDH, TNFRSF11A, IL6, ARHGAP8, GABRG2, CALHM1, BMPR1A, DNMT1, ENO3, STK24, EEA1, MAPK12, ADRB2, RGS5, CRELD2, CTPS1, MMP2, EIF3B, HNRNPL, IGFBP1, ACTB, APC, SLURP1, GYG1, SPTAN1, PLP1, LOC102724197, MACROD2, TMBIM1, DKK1, KRT8, PON2, TNFAIP3, P2RX7, H4C11, DDX50, POFUT1, CALD1, TRIM33, IL1A, KRT19, USP9X, CD55, SERPINC1, CFH, RAB32, ARRB1, SOD1, FOS, PLIN1, TRAPPC9, IGFBP7, RPS6KA3, LAMP3, AGL, PKDREJ, PDK4, MERTK, DPP4, GBE1, ATXN2L, YWHAE, SIRT5, CASR, MAP3K5, DEFA1, NAGLU, RYR1, SLC25A13, SLC30A9, HEXB, PPIB, IGF1, CES1, UBD, CPT2, AHNAK, CCT2, KLB, RNF114, AHSA1, GOLM1, VTN, FGFR4, CRAT, RORA, ALOX12, PMP22, TSPO, MAU2, ENPP2, H4C9, MYH10, MDM2, YBX1, BAX, PRKAG2, LMBRD1, MBOAT7, NDRG2, CD163, EP300, AHSG, AARS1, HNF4A, NCAN, IRF3, TM6SF2, BNIP3, MTHFR, ATXN3, KALRN, RPS6KB1, AATF, ALB, IL18, VCP, RPL23A, NMBR, XRCC6, IL34, BIRC3, DNAJC13, LAMP2, GCK, ITGB3BP, NAGA, PRNP, THBD, PER2, TFAP2B, AIFM1, SLC26A6, MPV17, GSDMD, MTOR, RPL10A, EIF2AK4, UGDH, AP2B1, CYP4F3, GSK3B, CENPM, FN1, EGR2, RPL27, UCP1, HTRA2, PKHD1, CCN1, FAM3B, GCKR, HMGB1, TMC4, OPRD1, G6PC1, HYOU1, PIN1, SLC34A2, NUCB2, IFNL3, ERN1, PFKM, PRKACG, TLR5, PRKCE, KDM4B, KHK, SRRM2, NDUFS1, MICA, EDNRB, EPHX2, RACK1, OTC, RRBP1, CYP3A4, YWHAZ, DUSP14, MMP7, NPPB, FAT3, AGR3, IL23A, KLF6, IL21, IL36A, GPAM, HSPB8, SOST, CCT8, RPS4X, DNAJC15, HNRNPA1, COMMD1, FUNDC2, NR0B2, STK3, PRKAA1, SOAT2, ALG8, NFE2L1, IRF2BP2, ARPC1B, HCAR2, JUN, BLVRA, SLC37A4, SLC27A2, NAT2, UCHL1, SLC25A22, CR1L, H4C14, DBT, FA2H, HPS1, DDX60L, CFTR, XK, SRSF6, TARBP1, PPARG, ASS1, SLC52A3, MMP3, GPX1, CPOX, GLS, PHKA2, CACNA2D1, HBB, DNAJB11, KRT5, ARG1, BTNL2, CNR2, CAD, RTN4, FABP2, SERPINB3, GAL, NBAS, ANXA9, RNF220, AKT1, IRF5, SQSTM1, YIPF6, PLEKHG5, NRG3, HNRNPUL1, SMAD7, ST8SIA1, DHX16, TAGLN, IGF2BP2, TRPC4AP, UBXN1, MAP3K8, LRP5, ERLIN2, BBC3, STAR, FLNA, HNRNPH1, IFNG, POR, AGPAT2, GRK1, MCM3, COL4A1, H4C3, YY1, SPP1, GABRA2, COL9A3, PRMT3, CFD, CCL11, ELOVL2, DDX3X, MYL6B, HBA1, SMAD6, PPARGC1A, INAVA, ITPR2, ATP1A1, ESM1, BCL2, FBXO7, CTSS, CDKN3, CCK, IL37, APOA1, TP53BP1, DGAT1, JUP, LECT2, SERPINA3, GBA1, ELANE, VIL1, CYP7A1, ACOX1, FBXW7, SLC25A47, SUFU, STAT1, MSR1, TM6SF1, DGCR8, MT-ND6, GIGYF2, SLC6A9, PRKAB2, SYNJ1, ADAM10, CA2, PSG1, CCT4, CARD8, SERPINE1, KRT18, CDH4, IFIH1, PPARA, FABP12, REN, ADAM17, TFR2, CHIT1, INSIG1, APEX1, ATAD3A, MSH6, AMPH, FETUB, RPL6, LMNA, TMOD3, FCRL3, USF1, ALMS1, SERPINA7, SLC10A1, NDP, ZFP36, HNMT, WDR1, ATP5F1B, TWNK, PTEN, PACSIN2, QARS1, BMPR2, UBE2D3, SAP18, E2F1, RPS4Y2, FLT1, CDKN1A, PDE8B, NMT2, RUVBL1, RPS8, GANAB, MPZ, RNF213, CCN4, PLAUR, PTPN11, SMPD1, IGHMBP2, PRKAR1A, FST, ZNF300, NAMPT, NEFL, IL6ST, AKR1D1, YWHAQ, LCN2, RPL7A, TNIP3, HEXA, SH2B1, MATR3, NFE2, RPL24, CTDNEP1, TNFSF10, CUL3, HARS1, ALDH2, CCDC63, GYS2, CYP1A1, CYP17A1, APLNR, DRD4, NPC1L1, NPC2, HLA-DPB1, FGF23, MYD88, FAM171A1, RHD, ZNF638, PRKCSH, HLA-DQA1, H4C4, PYGM, SLC25A3, PHOX2B, EDC4, IL17A, C1QTNF1, SLC40A1, FARP1, MLXIPL, ZHX2, TPM1, TLCD4-RWDD3, NPY, FABP4, SLC25A10, FAM107B, CAV1, MFGE8, ANGPTL2, MMP9, GLE1, CDKN2A, HDAC1, FOXC2, PRKCA, PDCD1, RDH5, RETN, DDX17, TRIM8, IL1RN, IDH1, RANGAP1, TCF4, ABCB4, PHYH, H2BC18, CXCL10, RINT1, ATF4, ARPC2, EGR1, SLC39A4, PPP3CA, CHRM3, SOD2, HSD17B10, HADHA, PLA2G6, XBP1, RPL8, FABP3, MARS1, VDR, CREB1, HSD17B13, GFAP, C1QTNF9, CSF1, H4C13, IGF2BP1, TXNDC5, PNKP, LPA, CAT, MYC, ATP5F1E, LRRK2, SEC16B, EIF4A1, FAR1, SHC1, SLC44A1, RPS17, RHCE, CISD2, GREM1, ELOVL1, CTSB, MAPK9, KHDRBS3, PLTP, GPC4, CYP4A11, TRAF1, PYCARD, DNAJC11, FAP, IFNA1, JAG1, GAA, CXCL9, ABCC2, JCAD, ARRDC3, COL2A1, TP53, APLN, RELA, UBQLN4, STING1, HSPB1, UCP2, DHX15, ZP4, ACLY, TRPV6, GCG, PABPC1, DROSHA, TSLP, MT-CYB, GPT2, UBE2D2, IL10RB, IFNL4, SIRT7, ATF3, RND3, DDX1, THBS2, XPO4, HMOX1, ARCN1, SERPINA6, SBF2, PCSK9, ECH1, PTGS2, UFM1, ROCK1, FDFT1, CFLAR, HIF1A, EDN3, TNFRSF4, FGF19, FGB, NOS2, C16orf95, ZBTB7A, HGF, SERPINF2, PLIN5, EGFR, ATP7A, SERPINF1, HNRNPA3, ENO1, HAMP, POLR2D, PRDX5, TUBA8, TKT, NLRC3, PCSK5, TP53BP2, LRPPRC, HSPA6, GLO1, CXCR3, CTBP2, CASP2, LATS2, RIPK1, PGAM2, CYP2A6, LCAT, FMO1, TF, MYO6, ATP2C1, PHKG2, COL4A2, CFL1, CACNA1F, IL16, NCF1, VIM, PON1, CDH26, CNTNAP2, PCBP2, SRSF7, AGXT, AHR, MUTYH, DSP, HNRNPK, SPDL1, AGT, PRKACA, SBF1, SRRM1, SAG, NTS, SRSF4, ADRB3, PHGDH, EIF4A2, FGL2, ABCB11, PRPS1, SLC27A3, GARS1, PDGFRB, H2BC11, TG, VPS13C, AEBP1, PARVB, SIRT3, TM4SF5, RLN2, TCF7L2, SLC9A9, DHX9, CLGN, ADIPOR2, ENPP1, CD14, JAZF1, FAAH2, SLC13A5, KRTAP5-5, ATM, EIF6, SIAE, PRSS1, PALLD, MIF, GCLC, CRP, PLAU, CCT5, ACTR3, GSTP1, ICAM1, MYF5, CXCL8, OR10J5, SFRP5, FAM174A, SUGP1, WNT3A, UMOD, MRTFA, PPDPF, DDX5, STUB1, MME, RNF6, FAS, PDE11A, DNASE1, AZGP1, MYO1B, RPS11, UGT1A6, ZFAT, C1QTNF3, EGF, NQO1, SELENOP, IMMT, RPS9, STAT5A, COX7A2, MDH2, CCL19, REPIN1, STXBP2, SEC16A, CYP1A2, SERPINA4, PTRH2, TEX36, TRIB3, FHL5, PFKFB3, RPL9, CAND1, SLC27A1, PHKB, ACE2, RPS15A, PRDX1, PARP1, AFP, POMC, SHH, LCP1, RXRA, SNTA1, NCF4, NUDT4, HOXD10, CYP1B1, TARDBP, PPP2CA, CAMKK2, GALC, PMP2, IGFBP2, SLC25A6, TATDN1, SREBF2, CRYAA, TLR6, RSPO3, ALPP, ALDH3A2, POLR3B, BIRC5, PLPPR4, MACROH2A2, GHRL, HS3ST1, AQP7, CELSR2, MUC1, GDAP1, OLR1, SLC46A3, GOT1, CCR1, FGA, ABCG8, GPBAR1, IL11, CIDEA, OGG1, IL10RA, PIK3R3, PPARD, KIF1B, SNRPD2, IL18BP, SLC30A10, TWIST2, MCM7, HLA-DQB1, TREM2, MST1, UGT1A5, FFAR4, GSTM1, FIG4, APOL1, ZNF512, PIP5K1B, CCL2, ESRRG, IGFBP5, EIF4A3, PSMC2, PGAM5, CCL3, FADS3, PNPLA7, PTPRD, SERPINB4, UGT1A3, RTRAF, TXN, TIMP1, ALPI, RBM14, SLC6A4, DNAJC10, SLC38A8, APOA5, EPHX1, PTX3, MYO1C, FGD4, NCOA3, NOTCH1, SDF2L1, GSS, H4C12, SUB1, LIPC, FTL, TTF2, SMAD1, GLUD2, GNMT, FOXD3, HSPA8, PRX, TMPRSS6, TNFRSF12A, ECM1, RPL13, GRN, PDIA2, FABP1, PLA2G4A, LRRFIP2, DNM2, NDRG1, ZAP70, GSTT1, VCAM1, SLC1A3, OSMR, SI, NR1I2, IRS2, TSKU, WBP2, CRB2, CAV3, NOX4, EIF3E, PHF2, PRKN, LPIN1, SLC39A8, ABCG1, CASP6, ROBO4, HSPD1, NRG4, ZNF267, CTNNB1, RBP4, GPN1, MMP1, HLX, ACSL3, IL10, PNPLA3, TRAP1, ELOVL6, PFKL, IFNAR1, COL1A1, PEMT, GYS1, LRSAM1, NFIC, SYVN1, GPR55, RPL5, SIRT6, NDUFA13, CHN1, TNFRSF11B, TRIM47, AXL, PRKAG1, RB1CC1, SERPINA12, APOA2, RPL17-C18orf32, CADM3, GPI, SLC23A1, FARSA, RPL4, CYP2B6, PTPRU, TGFBR2, CRACR2A, AKR1B10, GLUD1, VSIG4, GP1BA, HLA-B, RPS18, PKNOX1, ESR1, MPO, HJV, NEK9, CHUK, ANGPTL3, TRIB1, CCNC, TET1, NOTCH2NLC, CRH, ATP7B, COX6A1, CMKLR1, HMCES, IBTK, ALPL, IGF1R, HDAC9, CANX, H4C6, TRIM2, ADIPOQ, SOD3, LTBP3, ADH1B, PKLR, LCN1, DNAJA1, CPB2, HDAC8, FAIM, IL27, TLR2, INS, DHTKD1, RPS2, HSP90AA1, NR1I3, CYGB, NOS3, SPARC, SLC18A1, ABCA4, CCL5, NAT1, ONECUT2, POLR3H, USP4, TGM2, NUDT21, HUWE1, DPM1, CP, UCP3, ATF6, TNC, PTPN1, IL13, SPATA31H1, RPLP2, TGFB1, HSD11B1, ATG16L1, WWTR1, TPT1, PPIG, RPL7, FABP7, TCP1, TYSND1, YARS1, RPS23, GRHL2, NLRP2, PCSK7, SULT2A1, GC, CDH16, REG1A, CXCR5, YBX3, EBNA1BP2, IFNA2, IL6R, SMAD4, HNRNPF, CD82, MAPK14, PABIR1, ITCH, LGALS3BP, TMBIM6, ADRB1, RPL30, RAMP3, LEPROT, SFTPA2, CCN2, GSTK1, SLC25A12, EDA, FNDC3B, APOC3, MMP13, JPH1, SCARB1, ILF2, LUM, LDHA, ORM1, PSMD2, USP9Y, CYP2J2, PKD1, SGIP1, ELOVL7, HSPA5, CXCR6, TPM3, CEBPB, DZIP1L, CLTC, PRKAB1, ABCA7, TSHB, TNF, MCM5, ZPR1, ADA2, TNFSF11, ARV1, C11orf65, FAF2, GLT8D2, GDF15, FTO, GATAD2A, LIPE, FAT2, BMP8B, INF2, NR1H3, RPS15, GPC6, ARNT, NCF2, EIF3F, RREB1, NUPR1, MTMR2, ATP2A2, TRAF3, AOC3, CDK4, TLR9, CASP9, PTPRG, MTTP, HMGCR, TXNL1, HRAS, NLRP1, GHR, SOCS2, CXCL16, RWDD3, L1CAM, SCD, DRD1, SMARCA4, BIRC2, GFPT1, TXNRD1, DRD2, AP2A1, FITM1, OSM, FNDC5, IL36B, RAB7A, SLC23A2, SELE, CASP8, ATP5F1A, AREG, COX6B1, FBN1, KRT7, CRTC1, SLC3A2, PZP, RIPK3, FAT1, IGFBP3, PC, XRCC5, RPTOR, CPT1A, PRL, HNRNPC, SIRT4, RGS4, LARS1, AGTRAP, GDNF, BCKDHB, FOXA1, DBH, CWF19L1, NNMT, BDNF, ACTR2, LGALS3, ELOVL5, LOX, COL13A1, EIF4G1, USP7, RPL12, FFAR3, THBS1, DNMT3A, MYL2, APP, IRGM, CD68, SLC27A5, SLC17A9, BRCA2, ALAD, APOF, GPT, TMPO, S100A9, TLR3, MEF2A, HNRNPU, ITLN1, GDA, CILP, LPL, SMIM20, MYO9B, RUNX1, PYGL, IL17RA, SAT1, FAR2, CASP7, SPINK1, MYBBP1A, IL1RAPL2, ACACA, SREBF1, CCT3, HTR2A, POMP, EIF2AK3, CEL, INSIG2, FAM3A, ACE, TRMU, LITAF, H1-4, UGT1A9, PRMT7, VARS1

Column: DataSheet1.xlsx-Supplementary_Table_S6-Unnamed_2
Caption: Click here for additional data file
Genes (129): PON1, VEGFA, BAX, RELA, GSR, GOT1, SLC6A4, CYP1A2, MMP3, SLC6A3, PPARA, MPO, OPRM1, EIF6, TNF, TIMP1, RPS6KA3, CXCL11, XDH, PRKCA, PPARG, ADRB2, CYP3A4, GSTM1, IFNG, PLAU, AHR, CDKN1A, ADIPOQ, IGFBP3, F3, JUN, IL1B, SLC2A4, CCND1, CAV1, SERPINE1, CTSD, MAPK14, TP53, HMOX1, MYC, PPARD, SELE, AKT1, APOB, CA2, HSPA5, NFE2L2, SOAT2, MMP1, BIRC5, POR, MMP2, SREBF1, GSTP1, CAT, ELK1, MAPK8, SPP1, CASP3, COL3A1, EGF, AHSA1, PPP3CA, AKR1B10, GSK3B, EGFR, HIF1A, PTEN, PRSS1, LDLR, CDKN2A, HSP90AB1, CXCL8, ICAM1, CXCL10, NOX4, CCL2, MMP9, TGFB1, CASP9, IL10, ACACA, PTGS2, DPP4, F2, PLA2G4A, VCAM1, NOS2, STAT1, AKR1A1, PTPN1, SOD1, NR1I3, CYP1B1, RXRA, BCL2, GABRA2, PYGM, CD163, IL6, CHUK, INSR, E2F1, OLR1, UGT1A1, CASP8, THBD, E2F2, ESR1, MTTP, NCF1, FASN, CES1, IRF1, NOS3, MGAM, CHRM3, CYP1A1, CAMKK2, HSPB1, NR1I2, CRP, HMGCR, FOS, OPRD1, IL1A, CREB1
